Paper: PMC8019697
Gene lists read by software from the paper's tables and supplementary files (Rummagene). Names were converted to human gene symbols, whatever the organism studied; row order is not kept.

Column: fphys-12-598267.nxml--HAT_HDAC
Caption: super-oxidant production (Chen et al., 2016). The summarizations are detailed in the following table (**Table 1**)  The acetylation modification in vascular agingSIRT1SIRT3HDAC4GCN5unknownEP300KAT2A/GCN5
Genes (5): EP300, HDAC4, KAT2A, SIRT1, SIRT3
